Paper: PMC10253947
Source: Rummagene, which extracts columns of genes from supplementary tables. Genes are given as human symbols even where the study used another organism, and not in the table's order.

Column: ijms-24-09361.nxml--Top_15_Up-Regulated_Genes
Caption: quantitative PCRs for a selection of eight genes (the primers list is shown in **Table 4**)  Primer sets used in RT-qPCR analysesBBS7EPHX4L1CAMNFAT5CYB5R2PTP4A1GPR37S18
Genes (30): RGS17, NAV2, VGLL1, PTP4A1, CYB5R2, THAP5, YIF1A, HSPA2, SS18, SNORC, EPHX4, DNAJC14, SLC60A1, IER5L, IFT57, DMXL2, SLC35E3, STYK1, VLDLR, TRIM27, GDE1, GPR37, ATP2B1, BBS7, TNRC6B, L1CAM, TYRO3, NFAT5, LRATD1, UFL1

Column: ijms-24-09361.pdf-1-Unnamed_0
Genes (15): UFL1, BBS7, NFAT5, ATP2B1, IER5L, STYK1, EPHX4, TNRC6B, DMXL2, IFT57, RGS17, SLC60A1, THAP5, L1CAM, LRATD1

Column: ijms-24-09361.pdf-3-Unnamed_0
Genes (15): TYRO3, NAV2, SNORC, SS18, HSPA2, TRIM27, GPR37, CYB5R2, VGLL1, YIF1A, GDE1, VLDLR, DNAJC14, SLC35E3, PTP4A1
